Gene lists read by software from the paper's tables and supplementary files (Rummagene). Names were converted to human gene symbols, whatever the organism studied; row order is not kept.

Genes (16): EGR1 EGR2 EGR3 EGR4 FLI1 FOS FOSB JUN JUNB JUND KLF10 NFATC1 NFKB1 NR4A1 NR4A3 RELB
Column: mmc1.pdf-0-TFs; mmc2.pdf-24-TFs

Paper: PMC12853190
